Paper: PMC11484725
Gene lists read by software from the paper's tables and supplementary files (Rummagene). Names were converted to human gene symbols, whatever the organism studied; row order is not kept.

Column: tlcr-13-09-2307-supplementary.pdf-0-Antibody
Genes (5): HMOX1, LDHA, PKM, SLC2A1, TRIM27
